Paper: PMC6886371
Gene lists read by software from the paper's tables and supplementary files (Rummagene). Names were converted to human gene symbols, whatever the organism studied; row order is not kept.

Column: fgene-10-01184.nxml--Protein
Caption: folds for training and validation, and one fold for test. The accuracies shown in **Table 1**  Prediction accuracies on 37 different protein datasetsAGO1AGO2AGO3ALKBH5AUF1C17ORF85C22ORF28CAPRIN1DGCR8EIF4A3EWSR1FMRPFOX2FUSFXR1FXR2HNRNPCHURIGF2BP1IGF2BP2IGF2BP3LIN28ALIN28BMETTL3MOV10PTBPUM2QKISFRS1TAF15TDP43TIA1TIAL1TNRC6U2AF65WTAPZC3H78Average
Genes (33): AGO1, AGO2, AGO3, ALKBH5, CAPRIN1, DGCR8, EIF4A3, ELAVL1, EWSR1, FMR1, FUS, FXR1, FXR2, HNRNPC, HNRNPD, IGF2BP1, IGF2BP2, IGF2BP3, LIN28A, LIN28B, METTL3, MOV10, PTBP1, PUM2, QKI, RBFOX2, SRSF1, TAF15, TIA1, TIAL1, TNRC6A, U2AF2, WTAP
